Source: Rummagene, which extracts columns of genes from supplementary tables. Genes are given as human symbols even where the study used another organism, and not in the table's order.

Genes (10): NFKB1, KLRK1, CXCL1, CD4, IL6, CXCL8, CD55, CD46, MX1, CFH
Column: fcimb-15-1506687.nxml-Table_1-Gene_name

Genes (12): KLRK1, CD46, HSF1, MX1, CR1, TRIM5, LIG4, CXCL1, ADPRH, CR2, CFH, CD55
Column: DataSheet1.pdf-1-CXCL8

Genes (22): IL6, TP53, IL10, MT-ND1, CLCN1, CAPN3, NOTCH3, ALPK1, POLG, BRCA2, EDNRA, FKRP, ATP1A2, PPOX, TNF, NPC1, CACNA1A, TAB2, HCRTR2, ESR1, SCN1A, CALCA
Column: DataSheet1.pdf-2-upplementary_Table_S2_Genes_associated_with_headache_that_are_extracted_from_GeneCards

Genes (40): NF1, MT-ND6, CXCL8, TGFB1, BDNF, INS, NOS2, APP, PRL, VHL, TTR, TLR4, MTHFR, MSX2, IL2, SCN2A, NOS3, SDHB, HTR2A, NPY, IL1B, NLRP3, F2, IFNG, KCNK18, BRAF, COMT, MT-CO1, MAOA, PDGFRB, SLC2A1, COL4A1, SLC6A4, PIK3CA, PTGS2, PDGFB, ACE, HTR3A, ADH4, HLA-DQB1
Column: DataSheet1.pdf-3-ALB

Genes (40): TAC1, JAK2, PTEN, PDCD10, HTR1B, SLC1A3, CBS, ICAM1, IDH1, SMARCB1, CYP1A2, EPHB4, G6PD, NF2, FBN1, CCM2, IL4, CCK, KRAS, GPT, CRP, HCRT, CTNNB1, MT-CYB, CCND1, HTR1A, IFNB1, SDHA, F5, APOE, EGFR, KRIT1, HLA-DRB1, HBB, SUFU, AKT1, PPARA, MEFV, ABCB1, HLA-B
Column: DataSheet1.pdf-4-CLOCK

Genes (40): POLGARF, SLC6A3, CCL2, KNG1, TWNK, POMC, NOS1, NRAS, ATM, MEN1, AGT, RASA1, ANK3, APC, MT-CO2, SST, TNFRSF1A, KIT, HTRA1, NGF, MT-CO3, MT-ATP6, CLCN2, SMARCAL1, VIP, ADCYAP1, STIM1, MT-ND4, GRIN2A, RET, KIF1B, MT-ND5, CYP2D6, DRD2, PNOC, S100B, SDHD, EPAS1, TBK1, ADA2
Column: DataSheet1.pdf-5-MVK

Genes (40): MYCN, AIP, GCG, SCN9A, FLT1, PRRT2, MYORG, FGFR2, IDH2, PDE5A, PSEN1, GFAP, PRDM16, KCNA1, MAX, TREX1, FGFR1, SMO, MSH2, CACNA1C, TET2, RNF213, HTR4, CD36, SDHC, HRAS, TMEM127, DRD4, F3, CFH, FAS, GNB3, OPRM1, CACNA1F, ATRX, HTR1D, CYP3A4, TLR3, VWF, IRF3
Column: DataSheet1.pdf-6-ENG

Genes (40): NLRP12, CNR1, TRPM8, MYD88, DKK1, TRPV1, IFNGR1, ADM, CACNB4, MPL, LDLR, CALR, PTCH1, EPOR, IFNA1, THPO, SOD1, HFE, TERT, MMP9, MAOB, SCN5A, UNC93B1, CYP2C19, TRAF3, ATP1A3, PMS2, IL1A, SH2B3, PPBP, GSTM1, DNMT3A, PTPN22, PHACTR1, CSNK1D, ASTN2, FH, ASXL1, CACNA1H, ANK1
Column: DataSheet1.pdf-7-FCGR2A

Genes (40): SDHAF2, SLC4A1, H3-3A, GYPC, CD40LG, CACNA1S, MOG, FHL5, EDN1, WFS1, CDKN1A, FMR1, CACNA1D, P4HA2, REN, POLE, ZFTA, SLC20A2, TRPV4, TICAM1, CD46, IAPP, RAMP1, ACE2, PYY, CACNA1B, AGTR1, MTOR, LRRC56, MEF2D, KCNQ2, CSF3, ACHE, TACR1, CFI, BCAT2, PDYN, CREBBP, CACNA1G, CD4
Column: DataSheet1.pdf-8-CSF2

Genes (40): LRP5, IL1RN, GYPA, HTR2C, TRAF7, FOXP3, DLST, GP1BA, NDUFS1, OXT, RELA, LEP, HSPA4, FAAH, EP300, SLC25A4, STOX1, STAT4, TSC2, HTR2B, TLR5, IL2RA, MDH2, PLAT, ADAMTS13, CR1, APOH, EPO, CORIN, FANCD2, BAP1, SLC25A11, DNAH8, JAM2, GBA1, SMARCE1, RELN, OTC, CD8A, XPR1
Column: DataSheet1.pdf-9-KCNQ3

Genes (40): FOS, HTR7, SYP, SETD2, CDH23, IDO1, COL4A2, CISH, PAX2, ARMS2, IL17A, IGF1, MN1, LGI1, DEPDC5, F8, ENO2, GRIN2B, GATA2, ANK2, CYB5R3, SOST, EPM2A, DBH, CCR1, SCN8A, WRN, ACKR1, ERVW-1, TH, IL13, PKD1, ALX4, TYR, CCR5, IFIH1, GDNF, NAGS, PTPN11, GYPB
Column: DataSheet1.pdf-10-IKBKG

Genes (40): MT-ATP8, TIRAP, CPQ, RBFOX3, SLC17A5, TFRC, FBXW7, HGF, CPA6, SCN10A, PRKACG, GSTP1, ELP1, NOTCH2, PIK3R1, MAPKAPK3, GABRG2, JAG1, IL23R, FGFR3, MYC, LIG3, NSD1, PTCH2, HTR1F, CRH, HP, CXCL9, CDH2, ADRB2, NTRK2, CD209, FCGR2B, SCN3A, NHLRC1, HRH3, CREB1, FLCN, KCNK5, SLC24A3
Column: DataSheet1.pdf-11-PALB2

Genes (40): NPPA, PF4, SLC1A2, ALK, CRHR1, MAPT, P2RX3, NFKB1, ABCD1, HDAC9, SCN11A, JAK1, SMAD3, TNFRSF11A, B2M, RIGI, HBA2, CTLA4, SMARCC1, ATP4A, TGFBR2, SELE, STAT6, ADCYAP1R1, ANXA5, SF3B2, CALM3, DNMT1, SUGCT, TSPAN2, HBA1, SLC39A14, SPTA1, LRP1, CX3CR1, POLG2, ACVRL1, SLC25A13, GLA, EDNRB
Column: DataSheet1.pdf-12-C4A

Genes (40): VCAM1, TUG1, SLC4A4, LMNA, CYP2B6, GRIA1, APOB, CYB5A, TRPA1, CCDC88C, MBP, ELN, CALML3, ATRIP, ATP12A, NOD2, FLNA, IL18, ADGRE2, PGR, DYNC1H1, PTGS1, ORAI1, GNAS, KCNA3, ACTA2, FASLG, SNAP25, GHRL, CCNH, AIF1, ASS1, SLC19A2, DRD1, PRTN3, SCN4A, HBG2, CDKN2C, SERPINA1, CNTNAP2
Column: DataSheet1.pdf-13-TIMP3

Genes (39): PPIG, ELANE, VIPR1, UBAC2, TBXT, IL12A, CALML5, CAV2, PRKACA, CALCRL, POLR3F, BLTP1, DPH1, SQSTM1, CALML4, TPH1, RAMP2, SCN1B, ADIPOQ, CNNM2, BCL2L1, HLA-DPB1, GRM5, MIF, KLRC4, PRKACB, CALML6, TARDBP, AOC1, DRD3, SRPX2, SV2A, INF2, MPO, VDR, CACNA1E, DRD5, TLR7, IL12B
Column: DataSheet1.pdf-14-ERAP1

Genes (40): MTDH, HLA-DQA1, MGMT, DARS2, KRT76, IFNA2, GRM2, COL2A1, VIPR2, TRIM71, GATA1, EZH2, OPN4, RRM2B, PLOD1, SMAD4, CYP2C9, GPR161, PRICKLE2, LIPN, MLN, TLR2, SPP1, IL1RAPL2, CDKN2A, VEGFA, CDKN2B, ARRB1, CNTN2, MSH6, CHRM2, KMT2D, STAT1, ARID2, ADAMTSL1, SERPINC1, LZTR1, POMGNT1, SARDH, GGT1
Column: DataSheet1.pdf-15-CDKN1B

Genes (40): PANX1, ADM2, TWIST1, CALCB, EGF, GCDH, LTA, C11orf65, PDGFRA, ERCC2, SCO2, LAPTM4A, INSL6, GH1, GRIK1, IL3, ECM1, PKD2, NFE2L2, PRNP, MLH1, KCNK9, KCNK10, ERBB2, ARRB2, NTRK3, CXCL10, PRKCD, CCL3, SCT, COL5A1, SNCA, ASIC3, COX5A, RAMP3, RYR1, IFNAR1, HTR5A, PCNA, HSPD1
Column: DataSheet1.pdf-16-FURIN

Genes (40): LEMD3, GPX3, VPS4A, FOXO1, ARX, P2RX4, TUBA1A, CXCL12, RAF1, MMP3, KCNJ5, ANKH, TBC1D24, DNAH9, KCNK2, KDR, ASIC2, TMEM67, OPTN, TRPV2, OAS1, SPTAN1, PIEZO2, OLIG2, KCNK4, F12, F9, HADHA, TRPV3, CALCR, ANKDD1B, FXN, GNAQ, P2RX2, ERF, GDF2, VIM, AFP, HTR1E, MUC1
Column: DataSheet1.pdf-17-DICER1

Genes (40): CHEK2, MPDZ, RPL36A-HNRNPH2, FANCI, CDK4, PUS3, HIF1A, PECAM1, SRSF2, BMPR1A, NR3C1, STAT3, SERPINE1, ZIC1, CASP3, NAB2, NES, TTN, CASP1, GAST, CCL5, PPARG, HSPA8, GPR101, RNASEH1, MYH11, CDK2, SYN3, ERVFRD-1, IL2RB, CSTB, SULT1A3, ERV3-1, TNNT2, IFT56, SHH, SLC12A3, KAT6B, FGF2, MPZ
Column: DataSheet1.pdf-18-SETBP1

Genes (40): KRT18, ASAH1, MUTYH, F10, TMEM92, CPT2, SELP, USP8, PKHD1, NPHS1, IL5, ADA, COL1A1, KIF4A, FGF14, DIAPH1, MYB, PRKCH, NQO1, ARFGEF2, FSD1L, EPCAM, GAA, GRIN1, NR1I2, THBD, DSP, COL4A4, NID1, COQ8B, CKB, PSTPIP1, MAG, IGF1R, ADAR, NBN, FZD3, BPGM, GPHN, CTCF
Column: DataSheet1.pdf-19-DDIT3

Genes (39): IL36RN, ALOX5AP, COL4A5, ITPR3, POLD1, SLX4, SAMHD1, FN1, HDAC3, WT1, CRY1, CFTR, SERPINA6, DNM1L, CKMT2, STAT2, COL5A2, MAP2K1, COL3A1, CASP8, CLCNKB, WASHC5, AKR1A1, ITIH4, TIMP1, CHGA, NEFL, HRH1, NPHS2, DPP4, IRF4, VPS13B, PRICKLE1, GDF6, SARS1, RPS26, IL1R1, SMARCA4, NCAM1
Column: DataSheet1.pdf-20-RANBP2

Genes (40): SORD, CYP7B1, KIAA1549, CACNB2, COL11A1, KCNH2, CDC73, HRH2, PMS1, UGT1A1, APOL1, MME, GRM1, GDF3, NAT2, MAF, ACP5, MEOX1, EPHX2, NTRK1, RNASEH2B, PTGES3, ACTA1, IGF2, KCNA6, BAG3, TBP, MYH7, HYLS1, LPIN2, MYH9, MCM7, BCL2, ZNF365, CXCR4, CKM, HTR6, IER3IP1, U2AF1, CYP2E1
Column: DataSheet1.pdf-21-PLCG1

Genes (40): VPS35, MAGED2, CSF1R, CD34, FGF6, HNF1A, TSC1, WDR45, PARP1, CIC, PDCD1, PLCE1, ZFYVE16, TNNI3, PCDH19, TRH, WNK3, PLAUR, IL17RD, GUCY1A1, CD2AP, CCL4, PITPNM3, MAP4K4, RPL11, PON1, SCUBE2, DNAJB11, TLR9, PREX2, ADORA2A, PIK3CG, IGFBP3, RNASEH2C, MFN2, GAPDH, PRKN, NSD2, CTNS, HOXA11
Column: DataSheet1.pdf-22-CKMT1B

Genes (40): PALS1, NOP56, TANGO2, ANKRD11, DMBT1, NRCAM, PAH, CC2D2A, PTPRC, MBD6, CTSH, CS, IRAK1, C3, GNRH1, GSR, JUN, QKI, MAP2, AVP, APOA1, FCGR3A, NAMPT, THBS1, HMGCR, LTF, WWOX, CD274, CRB2, NEK1, GPI, LGALS3, MBL2, SLC6A1, USP48, FGB, HLA-A, GHRH, MMP2, STARD7
Column: DataSheet1.pdf-23-P2RY11

Genes (40): PIK3C2A, ANGPT2, COL1A2, PTH, PRORP, MRM2, CD68, BAX, MB, GJA1, HLA-DPA1, COQ8A, ACTC1, RBFOX1, PGK1, PROZ, SH2D3A, OPA1, MLH3, KITLG, CDH1, ADORA1, CD86, NUP205, MAGI2, SCARB2, CYCS, DDC, IFT140, ARMC9, CD44, AMACR, SGCD, ITGB3, LACTB, CYP11B2, CYP11B1, NUP133, GNB1, MTR
Column: DataSheet1.pdf-24-DNAH1

Genes (40): AP2S1, SLC46A1, CLEC4M, ACSF3, MT-ND2, MAPK1, GIP, NXPH4, NEU1, CP, HMOX1, SSTR2, COL4A3, PAPPA, CYP2A6, SENP8, GNB2, SELL, IRF7, DES, ABCC2, ESR2, FCGR3B, L1CAM, RBP4, CARD9, MDM2, C9orf72, BICC1, GCH1, RNF168, DNAI1, NDP, PIK3CD, ATXN2, GSK3B, ADH7, FUT9, SPTB, DDX41
Column: DataSheet1.pdf-25-COQ2

Genes (35): TUNAR, ACSL4, CXCR3, NCAPH2, ACRBP, PIGA, RB1, TNFSF4, DHFR, SLC6A19, HTT, ARNT, CD28, CDKN3, AHDC1, VSX1, CASR, EPB42, PGF, HSP90AA1, SULT2A1, SPTBN2, KCNT1, NGFR, XDH, PLG, VANGL1, CLTRN, MRPL44, BGLAP, PLEKHG4, TPH2, TMPRSS2, POT1, TMEM47
Column: DataSheet1.pdf-26-EWSR1

Genes (21): KL, GC, SARM1, IL15, RBPJ, GANAB, SOD2, BRD2, DOCK6, IL4R, RHOF, CHD7, ARR3, IL7, PRF1, PTX3, ZIC4, NTF3, DAAM2, FGA, CTSS
Column: DataSheet1.pdf-27-EIF2A_K2

Genes (22): GRN, CDH5, VCP, PLAU, KLF4, RHOA, CD55, RARB, TEK, CSF1, MAPK3, TJP2, CTSB, EZR, EMP2, GAL, PLP1, CST3, ODC1, CD19, MECR, WNT1
Column: DataSheet1.pdf-28-FUS

Genes (26): NPPB, FAN1, TCN2, GJB1, SPOP, GP9, MLX, NEFH, SQOR, TMEM70, RETN, AFF2, DCX, INSR, ADAMTS3, GZMB, H3-3B, CNTF, NFIX, FRMD5, RHBG, MX1, BCHE, CD40, RPS20, TXN
Column: DataSheet1.pdf-29-LAMP_1

Genes (25): KYNU, GHR, TAC3, KRT7, PER3, TJP1, LIF, RTN4, MET, ABL1, TLR1, MYBL1, SETX, SOX9, GP2, PPP1R14A, VDAC1, EGR1, ARHGDIA, COQ4, AQP1, REST, IFT81, CHI3L1, TFAM
Column: DataSheet1.pdf-30-CACN_B3

Genes (21): CCR7, HAO1, SRC, GLMN, YAP1, GSS, KCNQ1, ERAS, FLT3, NPIPB8, NR1I3, SMARCC2, POR, DHODH, CD80, TSPO, KIF5A, PML, MARK2, NAXE, SAA1
Column: DataSheet1.pdf-31-RAB5_A

Genes (26): SNIP1, POGZ, CHN1, DCN, SZT2, MID1, DAG1, DMBX1, NRP1, PIBF1, ASL, TYMP, SOX2, ALG5, SF3B1, FTCD, MC1R, NDE1, MTX2, PPP1CB, HRG, TNC, CHD2, GLI1, EDAR, ALG9
Column: DataSheet1.pdf-32-STIM_ATE

Genes (22): ANXA3, CTSL, MAPK14, HAVCR1, CD27, JPH3, AMER1, BST2, IL6R, PIGT, CYBB, LCN2, AMPH, SIRT1, RHD, PROM1, ADGRG1, E2F1, S100A12, SAG, S100A8, RPS6KB1
Column: DataSheet1.pdf-33-CYP5_1A1

Genes (21): TYMS, CSF3R, RPGR, SAA4, LAMA2, IARS2, PNMA2, RARA, HACD1, ACADM, RUNX2, CCR3, PAX6, ABT1, CD99, OTX2, SAMD12, SRM, MARCHF6, XIAP, ARHGAP24
Column: DataSheet1.pdf-36-ANLN

Genes (23): COQ9, CFP, YBX1, DLL4, TRDN, KLF1, ALPL, ELOB, BSG, CDK5, KCND3, CHAT, LPL, IL23A, CTSG, EIF5B, INHA, AKT3, BIN1, RFX6, ANKRD46, FECH, CDK6
Column: DataSheet1.pdf-38-PHOX_2B

Genes (21): MARVELD3, AURKA, ISG15, BMP1, MSN, TMEM126A, SIL1, PAX5, RBP3, MUSK, CA2, IRF9, LRP2, KIR3DL1, AR, VHLL, PHEX, TPI1, LBP, MXRA8, LYN
Column: DataSheet1.pdf-43-CD63

Genes (22): CUL3, AHSG, APOD, ADAM12, XPO1, KCNV2, PRDM2, NEO1, FGR, PPT1, TBX6, MRGPRX2, CALM1, OLR1, NME2, TPT1, C8B, CAV3, BCL6, XRN1, VTN, UBA1
Column: DataSheet1.pdf-50-CSNK_2A1

Genes (27): PIEZO1, LOX, PPIC, KCNA4, ANKRD49, FCN2, GYPE, ACP3, PC, IL17F, DNTT, ATN1, ITPR1, PLK1, DLG4, KLC1, HDAC4, AKT2, ARMC5, DHPS, CR2, ADCY5, CDK1, MSX1, PLAA, SCP2, PPY
Column: DataSheet1.pdf-51-EIF2A_K3

Genes (21): SIKE1, DDX1, AAK1, RIPOR1, RUNX1, PRPH, NAIP, IFI27, TET1, CDK9, SCRIB, ADCY10, CD81, ORC1, TPP1, IL16, RIPK1, MOB4, UMPS, KRT5, LHX1
Column: DataSheet1.pdf-54-EPB4_1L3

Genes (22): ADCY9, MAPK8IP3, CAV1, RHCE, KIR2DL3, LILRB1, EIF4E, AGO2, ABO, LIG4, ABRA, VNN1, MAPK7, HM13, GLI3, LTB, NCR3, LILRB2, MICA, ADCY4, APEH, AURKB
Column: DataSheet1.pdf-55-IL10R_A

Genes (22): CCR4, LHX4, TOM1, KCNK3, CD1D, MYLK, H3-7, ISL1, TRB, GDF5, RICTOR, UBR4, H3-4, ADSL, JUP, PPP2R2B, RHEB, KCNQ4, H3-5, PCCB, C1S, PTF1A
Column: DataSheet1.pdf-65-HIGD_1C

Genes (21): IKZF1, TTF2, USF3, NTS, VRK1, CD1C, DTWD2, SBF2, KCNA10, CD1B, PSIP1, LBR, GJA5, TLL1, LITAF, CD1E, RLN2, GAN, ANO1, PIGW, KCNAB1
Column: DataSheet1.pdf-69-HIF1AN

Genes (24): S100A6, KCNMA1, ADCY7, LAMA1, PI4KB, DISC1, PVR, COMMD1, TPMT, CETP, NFU1, EXT2, TPR, PAX8, PGD, ETV6, CES2, ACO2, RAC2, PLIN1, DPYD, LY96, GLO1, FST
Column: DataSheet1.pdf-70-NOTC_H2NLA

Genes (24): GLIS3, RPS7, KISS1, PJA1, PIGK, P3H2, ALX1, FMOD, MIA2, TCN1, DDAH2, MKS1, CBY1, C6, HPR, NPPC, DLL3, FKTN, ERC2, NMT1, IFT88, KIF3A, PSG1, CCN1
Column: DataSheet1.pdf-71-C7

Genes (27): CT47A11, DRC1, ADD3, BLK, CYGB, KLK3, HGS, ODAD3, CT47A10, DDB2, GLUL, CT47A5, ADGRG5, ADGRF1, CT47A7, ADGRF5, CT47A12, CT47A2, ADGRG3, ADGRB2, CUX1, FUT7, CT47A3, CT47A6, CT47A9, CT47A1, CT47A8
Column: DataSheet1.pdf-73-SLC3_5A3

Genes (29): ROS1, E2F4, AIRE, PEPD, DAB1, NME1, GYS2, SHC1, TPK1, DCT, BUB3, FZD7, PCCA, RHOB, PLD2, CMA1, BMP7, DLG1, CPOX, HEXB, AGL, GAB1, PGAM1, ADRA2C, GBE1, IGFBP4, MAPK10, TBX2, TCF3
Column: DataSheet1.pdf-78-BARD_1

Genes (21): DVL3, PLEC, IL2RG, NFIA, DFFA, FTH1, NPR3, PREP, CD9, GCK, GNB5, ERG, PCNT, LAMB1, LGMN, OXTR, LRAT, KCNQ5, PTGIS, A2M, CA4
Column: DataSheet1.pdf-82-MYO_Z2

Genes (25): NOG, MAPK9, THY1, NPM1, NTF4, F13A1, CHRM1, TAF1, VCAN, GLB1, LIFR, ACAN, SGK1, GPD1, FASN, ICOS, GCGR, GYG1, IL6ST, CSTA, COG2, HNRNPA2B1, FDPS, NRP2, CYBA
Column: DataSheet1.pdf-85-NT5E

Genes (22): IFT57, PRND, IFT80, CSMD1, PLB1, IFIT1, UXS1, TNS4, GYG2, FTMT, PRICKLE3, DPH7, TNS3, PPP1R3C, NDRG2, CKS2, CTC1, CIRSR, IFI30, TNS2, IFNL1, BPIFA1
Column: DataSheet1.pdf-88-CIDE_C

Genes (21): CD5, SRF, IL1RAP, PFN1, CD52, APCS, IRF2, MATR3, ATG7, SCIN, TMEM106B, TSHR, CCR6, ENO1, ANG, OGG1, HDAC2, FA2H, ADD2, TOMM40, HBG1
Column: DataSheet1.pdf-90-LUZP_6

Genes (25): LSM7, DNAH7, IDE, ATF6, CCNF, NME8, FGF1, ODAD4, ERN1, KIF7, GHSR, XBP1, MORC2, HADH, BTD, DNAAF5, CAMK2G, DRP2, DRC4, DNAAF6, ODAD1, ODAD2, DVL1, GNE, CAMK2A
Column: DataSheet1.pdf-92-PITRM1

Genes (25): TK1, RIT1, AOC3, PPIA, FBL, IGFBP6, PKN1, MBD4, EDN3, ITPKC, RAN, HMBS, PDX1, HGD, NUCLEOLIN, CCR8, NOX1, GATM, ARHGEF1, TAP2, GALM, LIPC, NQO2, UGT8, GART
Column: DataSheet1.pdf-94-SLC2_5A12

Genes (21): RIPK3, PLS3, PEX5, ID2, ACD, CD58, SFPQ, S1PR1, MLKL, LGR5, PICALM, IVD, ETFB, PAX7, GFM1, RAG1, ARHGEF9, NPC2, ACADSB, BST1, PEX7
Column: DataSheet1.pdf-104-NLGN_3

Genes (23): TDP1, SOX3, PER2, CHD3, CCS, COPA, UBB, GAK, FLII, STAR, CHL1, ETV4, IFI16, TLE1, DLG2, ADAMTS4, SKIC2, ZYX, MOCS2, FBXW11, DOCK3, USF1, SYT2
Column: DataSheet1.pdf-114-SFTPA1

Genes (21): IRF8, TAP1, REL, OAT, IL21, CEL, AQP3, CIT, DSG2, LAMB2, GPC3, DLK1, PRCP, ADH5, EEF1A2, ARHGAP26, TEC, FGG, ATF2, DKC1, FLNB
Column: DataSheet1.pdf-125-EEF2

Genes (23): SMYD2, PAX9, SMAD1, CRBN, RORC, MATK, SOX5, COQ7, UBC, LAMA5, GGH, DUT, TNKS, RUNX3, ERLIN1, OSM, PARN, KCND2, RORB, TXK, FCN3, NRF1, CBLB
Column: DataSheet1.pdf-126-NAT1

Genes (23): VAV3, UCP3, HCCS, ARHGAP4, VAPA, DHH, DBN1, TMED10, FIBP, AUH, ABHD12, KCNN2, DHDDS, HOXB1, DLG3, KCNMB1, AADAC, DYNC1I2, HNRNPH1, ADAM19, HNRNPC, DSC3, GIT1
Column: DataSheet1.pdf-145-TARS_1

Genes (40): ATP2A1, HLA-DRB1, SDHA, ENO3, FKRP, PGAM2, MEFV, SCN4A, PYGM, AMPD1, NLRC4, HLA-DQA1, OBSCN, MT-CO1, TNF, CPT2, ADA2, ANO5, HLA-B, DMD, IL5, TGFB1, NLRP12, IL6, LAMA2, MVK, CAPN3, TMEM126B, IL10, FDX2, CXCL8, IFNG, AMPD3, DYSF, NLRP3, CCDC78, IL1B, CASQ1, CAV3, CKM
Column: DataSheet1.pdf-166-TNFRSF1A

Genes (39): ACAD9, ACADVL, G6PD, CPN1, IL1A, SLC4A1, IDO1, SLCO1B1, STIM1, AHR, IFNA1, LPIN2, LPIN1, ICAM1, CKB, IL18, HADHB, BMP6, HADHA, MT-CYB, TNXB, OXTR, NOD2, CD4, CHKB, CRP, CKMT2, SLC12A3, CRH, POLG, FLNC, ORAI1, CBS, MT-CO3, CKMT1B, TRAPPC11, MT-ND2, HNMT, LMNA
Column: DataSheet1.pdf-167-MYOT

Genes (40): SARDH, C4A, IFNB1, MT-ATP6, GPT, PIK3C2A, PRTN3, PSTPIP1, ACADM, CLCN1, DNASE1L3, DES, HPDL, ALB, TRIM32, TTN, GYPC, MIF, CD8A, IL17A, CSF3, ASPH, RRM2B, NDUFS1, ERVW-1, LDHA, SELENON, MT-ND4, CXCL10, MYH7, MTMR14, BIN1, CCL2, KY, HBB, FCGR2A, PFKM, IL2, MT-ND1, KBTBD13
Column: DataSheet1.pdf-168-CD36

Genes (40): FCGR2B, MT-ND3, GYPA, LDB3, MT-ND5, IL1RN, F3, NDUFS4, POMT1, IKBKG, PHKA1, NDUFV1, CASP1, GYPB, FKTN, ACE2, OTULIN, MT-ND6, NOS2, RIGI, IL1R1, TWNK, NDUFAF1, HSPD1, IL4, TLR4, CR1, MT-CO2, TRDN, IFIH1, SLC2A1, SGCA, PRG2, CACNA1S, PPARG, DNM2, CRPPA, CTLA4, IL2RA, UBA1
Column: DataSheet1.pdf-169-DBNL

Genes (40): SCN9A, CCL3, CSF2, STRN4, MAPKAPK3, ACE, PDGFRA, ETFDH, IDO2, POLG2, IFNGR1, POLGARF, ANK1, NDUFS2, MPO, PTGS2, GYS1, ACKR1, TIRAP, NDUFV2, FMR1, SLC2A2, CTNNB1, CAVIN1, RYR2, MATR3, CISH, CFAP92, DGUOK, F2, TNPO3, MEGF10, CNBP, MYF6, FURIN, MB, DAG1, HLA-DPB1, KIT, TIMMDC1
Column: DataSheet1.pdf-170-GYG1

Genes (40): NDUFB11, IL2RB, NDUFA1, TLR2, ETFB, IFNAR1, RNASEH1, HNRNPA1, IFNA2, NDUFB10, NUBPL, NDUFS6, MYOM2, ACTA1, NDUFAF5, NDUFB3, ETFA, DNA2, TCAP, ERVFRD-1, PTPN22, TK2, DNAJB6, NDUFAF2, NDUFS3, ACADL, NDUFA13, IL12B, NDUFA11, NDUFAF3, NDUFAF4, SLC25A4, CFD, VCP, CHCHD10, FOXRED1, TLR3, INS, GAA, NDUFB9
Column: DataSheet1.pdf-171-FAS

Genes (40): ERCC8, DNM1L, CCL5, GP2, SLC25A10, C1R, GTPBP1, BDNF, MBTPS1, SGCB, LAMA5, SGCG, COQ2, MAPK1, PHKG2, C1QA, VCAM1, PHKA2, MSTO1, COX6B1, IL36R, CYP3A4, GK, SH2D3A, ERV3-1, TLR7, SVIL, IL36RN, IRF3, IL3, POMC, PNPLA2, CS, MTTP, PRKCD, DNASE1, CR2, CD40LG, GMPPB, RBCK1
Column: DataSheet1.pdf-172-SPTA1

Genes (40): MIEF2, SELE, FLAD1, HLA-DQB1, SPTB, RHOF, TFRC, IL33, HP, AGL, SGCD, LMNB1, TNNT3, HMGCR, SH3TC2, AFF2, AGTR1, ACTN3, CD68, THBD, CLEC4M, SELP, PLEKHG4, LBR, ANK2, ACADS, TRIM21, HMGCL, SH2D3C, MYH2, PGK1, MYBPC1, OPA1, TLR5, CMC4, CARD14, CPT1A, PHKB, ZNF469, MTM1
Column: DataSheet1.pdf-173-HSPG2

Genes (40): SLC25A20, MYH14, HTRA1, HLA-A, CYTH1, ABCB1, TPM2, CYP3A5, NLRP1, TLR1, STAT1, PRDM5, GARS1, TNNI2, NEB, GNE, TMPRSS2, IL13, FCGR3B, HADH, GLA, KNG1, COMT, POPDC1, AGPAT2, TLR9, SPTBN2, EXT2, SLC22A5, MAPRE3, FCGR3A, ERAP1, AGT, STAT4, ACP5, SAA1, LTA, SLC25A42, ALDOA, CD209
Column: DataSheet1.pdf-174-BSCL2

Genes (40): ADA, TP53, LTF, CD28, MAP2K3, FBN1, MFN2, SCN11A, PPP1CA, IL1RAP, CCR5, GADD45G, STING1, MBL2, TMBIM4, FHL1, RNASE3, CCL11, TNFRSF10A, HARS1, DHFR, MMP3, ACAD8, BST2, TNFAIP3, IGF1, MMP9, SOD1, P4HA2, CYP2D6, GAPDH, PRSS57, MYOD1, APOE, CACNG2, REN, MORC3, SLC36A2, SCN8A, FASLG
Column: DataSheet1.pdf-175-DPM3

Genes (39): ALDH4A1, IL23R, HLA-DPA1, UFD1, KCNJ18, LGALS3, SFTPD, GP1BB, CAV1, TBX1, TET2, IRF7, NTN1, CCR1, SAA2, CD247, EXT1, RREB1, ARVCF, POLR3A, PRORP, EPB42, RAD51, VWA1, IL12A, ASXL1, PTPN2, APC, CLCNKB, DCC, SRSF2, ALMS1, SEC24C, FXN, JMJD1C, DNAL4, MLX, HIRA, IRF4
Column: DataSheet1.pdf-176-STAC3

Genes (38): APOA1, COX5A, PYCARD, PYROXD1, CD80, POMGNT1, CD19, LAMP1, VWF, LCN2, CXCR3, ANKRD55, SERPINA1, SLC6A4, PDCD1, TNFSF13B, ANKRD46, XDH, EEF2, POMT2, PLAT, NPC1, PPBP, SSUH2, ITIH4, CD86, IL7, DMPK, NLRP7, PLEC, KLRC4, PPP1R14A, MT-ATP8, AIM2, PECAM1, TPI1, CFTR, HAVCR1
Column: DataSheet1.pdf-177-UBAC2

Genes (40): UTRN, CCR7, CHIT1, TNFRSF1B, SERPINE1, EXOSC10, DHODH, AKT2, NOS3, LARS2, FIP1L1, CXCL9, PRF1, PKLR, C1QBP, FOXP3, PLIN1, IL1RAPL2, CAV2, GPLD1, SCN2A, INSR, POMK, HLA-C, APOH, POMGNT2, SCN5A, COL1A1, TCN2, CYP2C19, CYP2C8, EDN1, ELANE, TARDBP, CYP2B6, DNAH8, RXYLT1, PRKG1, ABCC8, MMP1
Column: DataSheet1.pdf-178-RHD

Genes (40): MYD88, MDM4, EARS2, ATP12A, DSE, SENP8, GSDMD, SSB, NEK7, B2M, MOCOS, HSPA4, C3, ICMT, HSP90AA1, THBS1, WDR1, NLRP6, PSTPIP2, GZMB, XRCC6, KLHL40, MSTN, ACHE, MYH3, DHPS, CHKA, SFTPC, KCNJ2, MYBPC3, ADRB2, CPOX, LPIN3, HNRNPH2, UNC13D, SYK, TBP, DYNLT1, MRPS2, CTSL
Column: DataSheet1.pdf-179-CYP51A1

Genes (40): SCARB1, CCR3, HTR3A, NLRP5, STAT2, ANGPT1, KCNE3, ADSS1, RAPSN, IFNA5, CLEC7A, MTO1, SLC17A5, ZMPSTE24, RPLP0, NLRP13, CTSB, FLT1, ITGAM, TLR8, PTX3, MYPN, IL4R, SSBP1, HFE, MYL2, CHRND, GBE1, HRH1, ALAD, CACNA1A, CXCR2, STIM2, PHKG1, TTR, C5AR1, TEK, CASP3, TARS1, MAPT
Column: DataSheet1.pdf-180-PPARA

Genes (40): CCL4, CCDC83, CTRL, PYGL, ATP4A, H6PD, IL22, RAB1B, RNF31, CFH, MAVS, TFAM, PLN, TPM3, TYMP, AARS1, ARSD, NAT2, MLPH, EVL, PDSS2, ADAMTSL1, SYNC, IL12RB1, PRKN, SEC22B, RLN2, KLHL3, LARGE1, SENP6, TRMU, DPP4, APEH, SERPINC1, OAS1, IL15, FHIP1B, ALG14, VDAC1, POGLUT1
Column: DataSheet1.pdf-181-QDPR

Paper: PMC12263605 (part 1 of 2)
